Paper: PMC13602225 (part 6 of 14)
Source: Rummagene, which extracts columns of genes from supplementary tables. Genes are given as human symbols even where the study used another organism, and not in the table's order.

Column: mmc6.xlsx-Sheet1-Table_19_EC_cells_1_MDA5946T_-_24_h_control_vs_IFNα
Genes (1258): A1CF AACS AASDHPPT ABAT ABCA2 ABCA3 ABCA5 ABCA7 ABL1 ACACA ACADVL ACAP3 ACLY ACP2 ACTB ACTG1 ACTR1B ACYP2 ADAMTS2 ADAMTS9 ADAP2 ADAR ADCYAP1 ADGRF3 ADGRL1 AEN AGA AGAP1 AGO2 AGRN AGTRAP AHCY AKAP9 AKIRIN1 AKT1S1 AKT3 ALG13 AMFR AMIGO2 AMPD2 ANAPC11 ANAPC15 ANAPC5 ANK2 ANK3 ANKFY1 ANKH ANKRD40 ANOS1 ANXA6 AP1G2 AP1M1 AP3B1 AP3D1 APH1A APLP1 APMAP APOBEC3F APOL2 APOL6 ARB2A ARFGEF3 ARGLU1 ARHGAP24 ARHGAP44 ARHGDIA ARHGEF10L ARID3A ARL3 ARL5B ARL6IP4 ARLN ARMCX1 ARMCX2 ARMCX6 ARPC1B ARPC5L ARPP19 ARRDC1 ARRDC3 ARSD ASB1 ASL ASPH ASPNAT ASS1 ATN1 ATOX1 ATP5F1B ATP5F1D ATP5MC2 ATP5ME ATP5MG ATP5PB ATP6V0E1 ATP6V1B2 ATP9A ATRN ATRNL1 ATXN2 ATXN7L3 ATXN7L3B AZI2 B2M B3GAT1 BAALC BAG1 BAK1 BASP1 BATF2 BAX BAZ2B BCAR1 BCAT2 BCL2L13 BCOR BIRC2 BLCAP BLOC1S1 BLTP1 BLTP2 BLTP3A BLZF1 BMAL2 BMF BORCS5 BRD2 BRI3 BRI3BP BRMS1 BRPF3 BRWD3 BST2 BTG2 BTN2A1 BTN3A2 C12orf57 C18orf32 C19orf12 C1QL1 C1orf122 C21orf58 C4orf33 C6orf62 CA11 CACNA1C CACNA1D CACNB2 CADPS CALCOCO2 CALD1 CALM3 CALR CAMK2N1 CAMLG CAMSAP1 CAMTA2 CAND1 CANX CAPN1 CAPN2 CARM1 CARS2 CASP7 CASTOR2 CASZ1 CBLN1 CBR1 CBX5 CBX6 CC2D2A CCDC124 CCDC167 CCDC50 CCDC69 CCNB1IP1 CCND2 CCNI CCNL2 CCNY CD164 CD47 CD63 CD68 CD74 CD99 CDC42BPB CDC50A CDCP1 CDK16 CDK18 CDK5RAP3 CDKN1C CDS2 CEACAM1 CEBPG CEBPZOS CERK CFDP1 CGN CHD3 CHLSN CHMP2A CHMP3 CHMP4B CHMP5 CHP1 CHPF CHST1 CHST8 CIRBP CISD1 CLCN3 CLCN4 CLCN5 CLCN7 CLIC4 CLINT1 CLIP2 CLIP3 CLMP CLN3 CLN5 CLN8 CLOCK CLSTN2 CLTA CLTB CMPK2 CMTM4 CMTR1 CNDP2 CNP CNTN1 CNTNAP2 COA4 COA8 COL4A5 COMMD6 COMTD1 CORO7 COX17 COX7A2 COX7A2L COX8A CPEB2 CPNE1 CPQ CREB3L2 CREBL2 CRELD1 CRMP1 CRTC1 CRTC3 CRYBA2 CSTF2T CTNNBIP1 CTNND2 CTSA CTSB CTSL CTXN1 CUL3 CUL7 CXCL16 CXorf38 CYB5R3 CYREN CYSTM1 CYTH1 DAB1 DAB2IP DACH1 DAGLA DCAF6 DCAKD DCTN1 DCTN3 DCX DDB1 DDIT3 DDIT4 DDR1 DDX24 DDX39A DDX46 DDX60 DDX60L DEDD DHCR24 DHRS2 DHRS7 DICER1 DIPK2A DISP3 DLG1 DLG4 DNAJA1 DNAJC11 DNASE2 DNPEP DOCK6 DPYSL2 DRAP1 DSP DSTN DTX3L DVL1 DVL3 DYNC1H1 DYNC1I1 DYNLL1 DYNLRB1 DYNLT1 ECE1 EEF1A2 EEF1B2 EEF1G EEF2 EFHC1 EFNB1 EFR3A EHMT1 EIF2AK2 EIF3A EIF3F EIF3K EIF3L EIF4A2 EIF4B EIF4E3 EIF4EBP2 EIF4G2 ELF1 ELFN2 ELMO1 EMB EMC10 EMC7 EML2 EML6 ENO1 ENO2 ENPP2 ENSA ENTPD4 ENTPD6 EPCAM EPN1 EPS8L2 EPSTI1 ERAP1 ERBB3 ERO1A ETV6 EVA1B EVL EXT1 F10 FAAP20 FAM20B FAM32A FAM3A FAM50A FAR1 FARP1 FASN FAXDC2 FBRSL1 FBXL15 FBXO46 FBXO6 FBXW5 FBXW8 FDFT1 FDPS FGFR3 FGFR4 FIS1 FKBP1B FLNB FLOT2 FLYWCH2 FMO5 FMR1 FOCAD FOXA1 FOXP1 FRA10AC1 FTH1 FUCA2 FURIN FUS FXYD6 FYCO1 GABARAP GABBR1 GABRB3 GALNT11 GALNT13 GALNT2 GAMT GAS2L3 GATD1 GBA1 GC GCG GCNT1 GCNT3 GDI1 GIPR GLG1 GLYCTK GMPR GNAQ GNB1 GNB2 GNG12 GNG4 GNL3L GNS GOLGA3 GOLPH3L GPAA1 GPBAR1 GPC1 GPC3 GPD1 GPI GPR137 GPR180 GPR27 GPX4 GRIA3 GRINA GRN GSDMD GSE1 GTPBP1 GTPBP2 GTPBP6 GUCD1 GUCY2C GUK1 GYG2 H1-0 H2AJ H2BC21 H3-3A HADHA HAGHL HBS1L HCN1 HCN2 HDAC1 HDGF HDGFL3 HDLBP HECTD4 HELZ2 HERC2 HERC5 HERC6 HEXA HEXB HEXD HIPK2 HIRA HMGCR HNF4A HNRNPH2 HNRNPUL1 HOPX HPS3 HRAS HS6ST1 HSBP1 HSD17B10 HSD17B14 HSH2D HSP90AB1 HSP90B1 HSPA1B HSPA5 HSPA8 HSPD1 HSPE1 HTATIP2 HTATSF1 HTRA1 HTT HUWE1 IDS IER2 IFI16 IFI27 IFI30 IFI35 IFI44 IFI44L IFI6 IFIH1 IFIT1 IFIT2 IFIT3 IFIT5 IFITM3 IFNAR1 IFT57 IGBP1 IGF1R IGF2R IGFBP5 IGSF1 IGSF21 IGSF8 IL13RA1 IL17RC ILF3 ILRUN IMPDH2 INO80 INO80E INPP5A INPPL1 INS INSM1 INSR INTS1 INTS11 INTS3 IP6K1 IQSEC1 IRF2 IRF2BPL IRF9 IRGQ IRS2 ISG15 ISG20 IST1 ITFG1 ITGA3 ITGA6 ITGA7 ITGAV ITGB1BP1 ITM2B ITM2C JUNB JUND KALRN KAZN KCMF1 KCNC3 KCNMA1 KCNS3 KDM2A KIAA0040 KIAA0586 KIAA1217 KIF1A KIF3A KIF3C KIF5C KIFC2 KLHDC10 KLHL2 KLHL36 KMT2E KRT10 KRT18 KSR2 LAMP2 LAMP3 LAMTOR4 LAP3 LAPTM4A LDOC1 LEPROTL1 LGALS3BP LGALS8 LGMN LIMA1 LIMD1 LIPA LLGL2 LMO4 LNPEP LONRF2 LOXL4 LRATD2 LRBA LRCH2 LRIG3 LRP1 LRP10 LRP1B LRP3 LRP8 LRRC41 LRRC4B LSM4 LUC7L LY6E LYZ MACF1 MAD2L2 MAGED1 MAL2 MANF MANSC1 MAP1B MAP1LC3A MAP2K2 MAP3K15 MAP3K9 MAP4K4 MAP6 MAPK8IP1 MAPKAPK2 MARCHF8 MARCKS MARCKSL1 MAST3 MATCAP1 MAVS MAX MBD3 MCF2L MCFD2 MCM7 MCRIP1 MDK MED25 MEGF8 METRN MFAP4 MGAT4A MGAT4B MGLL MICAL1 MICOS13 MLLT3 MLLT6 MLXIPL MMP24OS MNX1 MOCS2 MOV10 MPST MROH1 MSI2 MSMO1 MSRA MT-ATP6 MT-CO1 MT-CO2 MT-CO3 MT-CYB MT-ND2 MT-ND3 MT-ND4 MT-ND4L MT-ND5 MTA1 MTCH1 MTCH2 MTCL2 MUC13 MUC3A MVB12A MX1 MX2 MXD4 MYBBP1A MYD88 MYDGF MYEF2 MYL6 MYL6B MYO16 MYO1D N4BP1 NACAD NAPA NAV1 NBEA NBN NCOA7 NCOR2 NCS1 NCSTN NDFIP1 NDUFA11 NDUFA13 NDUFAF8 NDUFB11 NDUFB5 NDUFB6 NDUFB8 NDUFC2 NDUFS5 NDUFV1 NECAB2 NECAP1 NECTIN2 NEFM NELL2 NETO1 NEU1 NEURL1 NFE2L1 NFIC NHERF1 NIPSNAP3A NKX2-2 NLGN2 NLRC5 NMI NMT1 NMT2 NNT NOP53 NOVA1 NOVA2 NPC2 NPDC1 NR3C1 NREP NRSN2 NRXN1 NSA2 NSD1 NSF NSMF NT5C3A NT5DC2 NUB1 NUDC NUDT16L1 NUDT3 NYAP1 NYNRIN OAS1 OAS2 OAS3 OAZ1 OAZ2 ODC1 OGFR OLFML3 ONECUT2 OPTN ORAI2 ORMDL3 OS9 OTUD3 OTUD4 P2RX4 P4HTM PACS2 PAM16 PAPOLA PAPSS2 PARK7 PARM1 PARP1 PARP10 PARP12 PARP14 PARP9 PARVA PATJ PATL1 PBDC1 PBX1 PBX2 PBXIP1 PCBD1 PCBP4 PCDHA4 PCED1A PCGF2 PCGF5 PCLO PCNT PCSK1N PCSK2 PCYOX1 PDIA3 PDIA6 PDK2 PDXK PDZD8 PEA15 PEG10 PGLS PGPEP1 PGRMC2 PHF1 PHF11 PHKA2 PHKB PHPT1 PI4KA PI4KB PIK3AP1 PIK3R2 PILRB PIM2 PIN1 PINK1 PITPNM2 PITRM1 PKD1 PKN1 PLA1A PLA2G12A PLAAT4 PLAC8 PLCB4 PLCXD1 PLD5 PLEKHA4 PLP2 PLPP3 PLSCR1 PLXND1 PML PMVK PNPLA6 PNPLA7 PNPT1 PNRC1 POLR1D POLR2L POMGNT1 PPA2 PPDPF PPIB PPL PPM1K PPP1CA PPP1R10 PPP1R15B PPP2R3B PPP2R5B PPP3CB PPP6R1 PPT1 PRDM4 PRDX2 PRDX4 PRDX5 PRKACA PRKAR2A PRKD2 PRKDC PROCR PROM1 PRPF39 PRR12 PRRG2 PRXL2A PSD PSMA3 PSMB10 PSMB5 PSMB8 PSMB9 PSMD11 PSME1 PSMF1 PSMG1 PTBP1 PTK2B PTMS PTOV1 PTPA PTPN4 PTPRF PTPRN2 PTPRS PTPRT PWWP3A QARS1 QDPR QKI QPCT RAB11A RAB11FIP4 RAB12 RAB13 RAB15 RAB3B RAB3C RAB3GAP1 RAB4A RAB6B RAB8A RABAC1 RABGAP1L RABGGTB RABL6 RAD23A RALYL RAP2C RAPGEF2 RBCK1 RBM4 RBM6 RBP1 RC3H2 RCAN2 RCN1 REEP1 REEP5 RETREG1 RETREG3 REXO2 RFX3 RFX5 RGL2 RGL3 RGS2 RHOA RIC1 RIGI RIMS2 RIPK1 RNF11 RNF19B RNF213 RNF31 RNF4 RNF43 RNH1 RSAD2 RSRP1 RTL5 RTN2 RUNDC3A RYR1 S100A6 SAFB SAFB2 SAMD9 SAMD9L SAMHD1 SAT1 SAT2 SBF1 SCARB2 SCG3 SCG5 SCLT1 SCN9A SCNM1 SDC4 SDK2 SDR39U1 SEC16A SEC62 SELENOH SELENOK SERF2 SERINC1 SERPINA10 SERPINF1 SERPINF2 SERPING1 SERPINI1 SESTD1 SETX SEZ6 SFPQ SGSM2 SH3BGRL SH3BGRL3 SH3GLB1 SH3GLB2 SHANK2 SHC2 SHFL SHISA5 SIL1 SIPA1L3 SLC12A7 SLC18A1 SLC25A14 SLC25A28 SLC25A3 SLC25A6 SLC26A11 SLC29A4 SLC2A11 SLC2A13 SLC35B1 SLC35F5 SLC38A10 SLC38A3 SLC43A3 SLC4A8 SLC50A1 SLC7A2 SLC7A5 SLC9A7 SLC9D1 SLFN5 SLIT3 SLITRK1 SLU7 SMAD5 SMARCD1 SMCHD1 SMDT1 SMG5 SMIM15 SMIM32 SMIM7 SNAP91 SND1 SNF8 SNRK SNRNP27 SNRNP70 SNRPN SNX6 SOAT1 SOD2 SORL1 SOS2 SOX12 SP100 SP110 SP140L SPATC1L SPATS2L SPECC1L SPG7 SPNS1 SPTAN1 SPTBN1 SQSTM1 SRPRA SRSF12 SST ST6GAL1 STARD10 STARD5 STAT1 STAT2 STAT3 STC1 STK25 STMN1 STMN2 STRAP STUB1 STX10 STX17 SUN2 SUPT3H SWI5 SYAP1 SYT13 SYT5 SYT7 TACC2 TAF11 TAGLN3 TALDO1 TAP1 TAP2 TAPBP TAX1BP3 TBC1D14 TBC1D16 TBC1D20 TBC1D8 TBC1D9B TBCB TBCC TBK1 TBL1X TCEAL2 TDRD7 TENM1 TENM3 TENT5A TERF2IP TGFBR1 TGOLN2 THOC5 TICAM1 TIMM10 TIMM13 TIMP1 TIMP2 TLN1 TMBIM1 TMED7 TMEM109 TMEM120A TMEM132B TMEM140 TMEM141 TMEM176A TMEM179B TMEM229B TMEM25 TMEM268 TMEM50A TMEM59 TMEM62 TMEM63A TMEM9 TMEM9B TMOD2 TMSB10 TMSB4X TNFRSF1A TNFSF10 TNR TOB1 TOMM20 TOMM40L TOMM7 TOR1A TP53INP2 TPRG1L TRAF7 TRAFD1 TRANK1 TRAPPC9 TRIM14 TRIM2 TRIM21 TRIM22 TRIM25 TRIM26 TRIM34 TRIM38 TRIM5 TRIM56 TRIP12 TRIQK TRIR TRNP1 TRO TRPM3 TSC22D1 TSHZ2 TSPAN3 TTC3 TTLL7 TTR TUBA4A TUBB2B TUBB3 TUT4 TXNDC11 TXNIP TXNL4A TXNRD1 UBA52 UBA7 UBC UBE2E2 UBE2I UBE2L6 UBE2QL1 UBE4B UBL3 UBR4 UBXN1 UBXN11 UBXN6 UCHL1 UCK1 UCP2 UFM1 UGDH UHMK1 ULK1 UNC13A UNC13B UNC93B1 UQCRB USF2 USP10 USP12 USP18 USP22 USP25 USP34 USP9X UTP23 UVRAG UVSSA UXT VAPB VARS1 VAT1 VCF2 VCPIP1 VEGFB VIL1 VLDLR VPS13B VPS13C VPS26B VPS26C VPS28 VPS39 VWA5B2 WBP1 WDFY1 WDFY3 WDR13 WDR37 WDR45B WDR6 WDR82 WNK1 WSB1 WSB2 XAB2 XAF1 XIAP XKR7 XRN1 YBX1 YEATS2 YIPF3 YPEL5 YTHDF3 YWHAE ZBTB2 ZBTB33 ZBTB42 ZBTB46 ZBTB48 ZC3HAV1 ZCCHC2 ZFTA ZMAT3 ZMYM3 ZMYND11 ZNF219 ZNF423 ZNF512 ZNF687 ZNF706 ZNFX1 ZSCAN18 ZSWIM8

Column: mmc6.xlsx-Sheet1-Table_20_EC_cells_1_MDA5946T_-_48_h_control_vs_IFNα
Genes (1239): ABAT ABCA3 ABHD12 ABL1 ABTB2 ACACA ACAT2 ACHE ACLY ACO1 ACP2 ACSF2 ACTB ACTG1 ACTR1B ACTR2 ADA2 ADAMTS2 ADAR ADGRL1 ADIPOR1 AFF4 AGAP1 AGPAT3 AGRN AGT AGTRAP AHCY AK1 AKAP11 AKR7A2 AKT1S1 AKT3 ALS2 AMDHD2 AMPD2 ANAPC15 ANAPC5 ANK2 ANK3 ANKFY1 ANKRD11 ANKS4B ANO9 ANXA6 APOBEC3F APOL2 APOL6 AQP3 ARAF ARF5 ARFGEF3 ARHGAP6 ARHGEF11 ARHGEF12 ARHGEF18 ARHGEF2 ARHGEF40 ARID3B ARID4B ARIH1 ARL2 ARL2BP ARL3 ARL5B ARL6IP4 ARL8A ARMCX1 ARMCX2 ARPP19 ARRDC4 ARVCF ASAP1 ASB1 ASL ASS1 ATOSA ATP13A3 ATP5F1D ATP5F1E ATP5MC2 ATP5MC3 ATP5ME ATP5MG ATP5PB ATP6AP2 ATP6V1A ATP9A ATRNL1 ATXN1 AUTS2 AZI2 AZIN1 B2M BAG1 BAK1 BAZ2A BCAR1 BCAS4 BCL2L1 BCL9L BEX1 BHLHE40 BICDL1 BLCAP BLOC1S1 BLTP2 BLTP3A BLZF1 BMF BMP2 BORCS7 BPNT2 BRD2 BRD3 BRD7 BRI3 BRI3BP BRPF3 BRWD3 BSG BSN BST2 BTG2 BTN2A1 BTN3A2 BUD31 C12orf57 C19orf53 C1QL1 C1orf122 C1orf198 C1orf52 C21orf58 C22orf42 C4orf33 C6orf62 CABIN1 CACNA1C CADM2 CADPS CALB2 CALD1 CALM3 CALR CAMK2N1 CAPN1 CARM1 CASK CASTOR2 CBFA2T3 CBLN1 CBR1 CBX5 CBX6 CCDC167 CCDC50 CCDC71L CCDC9 CCDC97 CCNB1IP1 CCNC CCND1 CCNI CCNL2 CCT6A CD164 CD24 CD276 CD63 CD68 CD74 CD99 CDC42BPB CDC42EP3 CDCP1 CDH17 CDK12 CDK16 CDK18 CDK2AP1 CDKN1B CDS2 CEACAM1 CEBPB CEBPG CEBPZOS CERK CERS2 CETN2 CFAP95 CFL1 CFL2 CGN CHCHD5 CHGA CHLSN CHMP1A CHMP2A CHMP3 CHMP5 CHORDC1 CHP1 CHST12 CHST8 CIRBP CLCN3 CLCN5 CLCN7 CLIP2 CLIP3 CLN3 CLSTN1 CLSTN2 CLSTN3 CLU CMPK2 CMTM4 CMTR1 CNGA4 CNIH2 CNP CNTN1 CNTNAP2 COA4 COA8 COL4A5 COL5A2 COLGALT1 COMMD7 COPG2 COX16 COX17 COX4I1 COX7A2 COX7A2L COX7C CPD CPE CPEB2 CPNE1 CPQ CREB3L1 CREBBP CREBRF CREBZF CRK CRKL CRMP1 CRTC2 CRTC3 CSRNP2 CTSA CTSB CTSD CTSL CTSZ CTXN1 CXCL16 CXorf38 CYB5R3 CYTH1 DAB2IP DAGLA DBI DBNL DCAKD DCDC1 DCP1A DCTN3 DCX DDB1 DDIT3 DDIT4 DDR1 DDX46 DDX60 DDX60L DEDD DEDD2 DENND11 DGCR2 DGKQ DGLUCY DHRS2 DHRS7 DIP2C DMAC2L DNAJA1 DNAJA3 DNAJB1 DNASE2 DNPEP DOK4 DOT1L DPF2 DPP7 DPYSL2 DST DSTN DTX3 DTX3L DUS1L DYNC1H1 DYNLRB1 DZIP3 E2F4 ECE1 ECHS1 ECI1 EDA EDIL3 EEF1A2 EEF1B2 EEF1G EEF2 EEIG1 EFNB1 EFNB3 EGR1 EHMT2 EID1 EIF1 EIF2AK2 EIF2S3 EIF3A EIF3F EIF3H EIF3L EIF4A2 EIF4B EIF4EBP2 EIF4G2 EIF5 ELAPOR1 ELAVL2 ELF1 ELF3 EMC10 EMC4 ENSA ENTPD1 ENTPD6 EP300 EPB41 EPB41L3 EPHX2 EPM2AIP1 EPN1 EPSTI1 ERAP1 ERF ERLN ESD ETV6 EVC EVL EXT1 FAM171A1 FAM20B FAM222A FAM234A FAM3C FARP1 FASN FBH1 FBXO6 FBXW4 FCGRT FDFT1 FDPS FGFR4 FHIP2B FIS1 FITM2 FKBP10 FLCN FLYWCH2 FMO5 FNBP4 FNIP1 FNIP2 FOCAD FOS FOXA1 FOXJ2 FOXP1 FOXP4 FURIN FXYD6 FYRD1 GABARAP GABRB3 GATD1 GBA1 GC GCHFR GDF15 GDI1 GGA2 GHITM GINM1 GLA GMPR GNAQ GNB1 GNG10 GNG12 GNG2 GNG4 GNL3L GOLGA3 GOLGA7B GOLM2 GOSR1 GPBP1 GPBP1L1 GPC1 GPR180 GPX3 GRAMD2B GRAMD4 GRINA GRN GSDMD GSTP1 GTF2A2 GTPBP1 GTPBP2 GXYLT2 GYG2 H1-0 H1-2 H2AJ H2BC21 H3-3A H4C16 HACD3 HADHA HAGH HBS1L HCFC1R1 HDDC2 HDLBP HECA HELZ2 HERC2 HERC5 HERC6 HERPUD1 HEXB HEXD HEXIM1 HIGD1A HINT1 HIPK2 HIPK3 HIRA HMGCR HMGCS1 HMGN3 HNF4A HNRNPH3 HNRNPLL HNRNPUL1 HOPX HPN HPS1 HSD17B14 HSD17B4 HSF1 HSH2D HSP90AA1 HSP90AB1 HSPA1A HSPA1B HSPH1 HTATIP2 HTATSF1 HTRA1 HUWE1 HYOU1 IDI1 IDS IER2 IER3IP1 IFI27 IFI30 IFI35 IFI44 IFI44L IFI6 IFIH1 IFIT1 IFIT2 IFIT3 IFIT5 IFITM3 IFNGR2 IGF2BP2 IGFBP2 IGSF1 IGSF21 IGSF8 IL17RC ILK ILRUN INA INO80D INS INSM1 INSR INTS7 IP6K1 IRF7 IRF9 IRGQ ISCU ISG15 ISG20 IST1 ITGA3 ITGAV ITM2C ITPKC ITPR3 JADE2 JMY JUN JUNB JUND KANSL1 KAT6A KATNAL1 KCNK5 KCNS3 KCTD12 KCTD16 KDM2A KDM5C KDM6A KEAP1 KHSRP KIAA0040 KIAA0232 KIAA0408 KIAA1191 KIAA1217 KIF12 KIF1C KIF5C KIFAP3 KLF6 KLHL24 KMT2B KMT2D KRT18 LAMB2 LAMP1 LAMP2 LAMTOR1 LAMTOR4 LAP3 LARP1 LARP4 LEMD2 LGALS3BP LGMN LIMA1 LIMD1 LMBR1 LMNA LMO4 LMX1B LNPEP LONP1 LONRF2 LOXL4 LRATD2 LRP1 LRP1B LRPAP1 LRRC10B LRRC37B LRRC41 LRSAM1 LSAMP LSM4 LSS LY6E LZTS2 M6PR MACO1 MAF MAGED1 MAGED2 MAN1A2 MANEAL MAP1B MAP1LC3A MAP3K10 MAP3K12 MAP3K15 MAP3K4 MAP4K4 MAPK1 MAPK4 MAPK8IP1 MARCHF8 MARK2 MAVS MAX MCC MCF2L MCL1 MCRIP1 MDH2 MDK MDM4 MED13 MED8 MEST METRN MFAP1 MGAT4B MGLL MGST3 MIA2 MICOS10 MID1IP1 MKNK2 MLLT1 MLLT3 MLLT6 MMAB MMP24OS MOGS MORC2 MOV10 MPC1 MSN MSRA MT-ATP6 MT-CO2 MT-CO3 MT-CYB MT-ND3 MT-ND4 MT-ND4L MT-ND5 MTA2 MTCH1 MTCL3 MTSS1 MTSS2 MUC3A MUL1 MVB12A MVB12B MVD MVK MX1 MX2 MYD88 MYG1 MYL6 MYL6B MYO18A MYRF N4BP1 NAPA NAXE NBN NCKIPSD NCOA1 NCOA6 NCOA7 NCS1 NCSTN NDUFA13 NDUFA2 NDUFA5 NDUFAF3 NDUFAF8 NDUFB11 NDUFB5 NDUFB6 NDUFB7 NDUFC2 NECTIN2 NEDD8 NEFM NETO1 NEU1 NEURL1 NEURL1B NFATC4 NFE2L1 NFKBIZ NHERF1 NHSL3 NKX6-1 NLGN2 NLRC5 NMRAL1 NMT1 NOP53 NPDC1 NPLOC4 NR1D2 NR2F1 NR2F6 NR3C1 NR4A1 NR4A2 NR4A3 NRDC NREP NSA2 NSD1 NSDHL NSMF NT5C3A NT5DC2 NUB1 NUCB1 NUDCD3 NUDT3 NUMA1 NUP210 NUTF2 OAS1 OAS2 OAS3 OAZ1 OAZ2 OGFR OLFML3 ONECUT2 OPTN ORAI2 OS9 OTUB1 OTUD3 OXA1L P3H3 PAK6 PAM PANK3 PAPSS2 PARD3B PARP10 PARP12 PARP14 PARP9 PARVA PARVB PATL1 PBX1 PBX2 PBXIP1 PCBD1 PCDH17 PCDHB5 PCGF5 PCSK1 PCSK1N PCSK2 PCSK9 PDGFA PDIA3 PDK2 PEG10 PEPD PERP PFDN5 PGD PGLS PHF1 PHF11 PHF12 PHF21A PHGDH PHPT1 PI4KA PI4KB PIK3AP1 PITPNM2 PKM PKN1 PLA1A PLAAT3 PLAC8 PLCB4 PLCG1 PLD5 PLEKHG6 PLEKHM2 PLOD1 PLPP3 PLPPR3 PLSCR1 PLXDC2 PML PMVK PNPT1 PNRC1 POGK POLR1D POLR2L PPIB PPL PPM1K PPP1R15B PPP1R17 PPP1R37 PPP1R3C PPP1R9B PPP2R3B PPT1 PRDX2 PRDX5 PRDX6 PRICKLE3 PRKACA PRKAR1A PRKAR2A PRKD2 PRKDC PROM1 PROSER1 PROSER3 PROX1 PRRC2A PSD PSD4 PSMB1 PSMB10 PSMB4 PSMB5 PSMB8 PSMB9 PSME1 PSME4 PTBP3 PTK2B PTMS PTPRF PTPRN2 PTPRS PTPRT PTTG1IP PYGO2 QARS1 QDPR QKI QPCT RAB11FIP1 RAB13 RAB25 RAB39A RAB3B RAB3C RAB3IL1 RAB4A RAB8A RABAC1 RABGAP1L RABGGTB RABL6 RACK1 RAP1GAP2 RAP2C RAVER1 RBCK1 RBM3 RBP1 RCAN2 RCAN3 REEP1 REEP5 REPIN1 REXO2 RFFL RFX3 RFX5 RGS2 RHOA RIGI RMND5A RNASE4 RNASEK RNF11 RNF19B RNF213 RNF31 RNF43 RPN1 RPP25 RSAD1 RSAD2 RSF1 RTL8B RTL8C RTN3 RTN4 RTN4RL1 RTRAF RUBCN RUNDC3A RUSC1 S100A13 S100A6 S100PBP SAMD9 SAMHD1 SAP30L SAT1 SAT2 SC5D SCAMP5 SCARA3 SCARB2 SCD SCG2 SCGN SCLT1 SCP2 SDC4 SDK2 SDR39U1 SEC11A SELENON SELENOP SEMA5A SEMA6D SEPTIN11 SERF2 SERPING1 SERPINH1 SESN3 SESTD1 SEZ6 SEZ6L SFI1 SGCB SH2B1 SH3BGRL3 SH3BP5L SH3GL2 SH3GL3 SHANK2 SHB SHC1 SHF SHFL SHISA5 SIL1 SIPA1L1 SIX2 SLC12A7 SLC25A28 SLC25A3 SLC25A39 SLC25A6 SLC2A13 SLC2A4RG SLC35F5 SLC38A3 SLC39A10 SLC41A1 SLC43A3 SLC49A4 SLC4A8 SLC67A1 SLC7A5 SLC9A7 SLC9D1 SLFN5 SLIRP SMAD3 SMAD7 SMARCA4 SMARCAD1 SMARCD1 SMDT1 SMG5 SMIM29 SMIM32 SMIM5 SMIM7 SND1 SNF8 SNRK SNRPN SNX1 SNX6 SNX9 SOCS2 SOCS6 SORBS3 SORCS2 SORL1 SOX4 SP100 SP110 SP140L SPATC1L SPATS2L SPCS1 SPECC1L SPEN SPINT1 SPTAN1 SPTBN1 SPTBN4 SQSTM1 SRC SRCAP SREBF2 SRF SRP9 SST SSTR1 ST6GAL1 STARD5 STAT1 STAT2 STAT5B STAT6 STC1 STK39 STMN1 STMN2 STRAP STRIP1 STRN4 STX12 SUMO2 SUMO3 SUSD6 SVIP SWI5 SYAP1 SYN1 SYNGAP1 SYNRG SYT13 SYT5 SYT7 TAB2 TAF10 TAGLN3 TAOK1 TAP1 TAP2 TAPBP TASOR TBC1D20 TBC1D9B TBCB TBCC TCEA3 TCEAL4 TCEAL5 TCERG1 TCF20 TCN2 TDRD7 TENM1 TENM3 TENT5A TET3 TEX2 TFRC TGFBR1 TGFBRAP1 TICAM1 TIMM10 TIMM13 TIMM17B TM9SF1 TMA7 TMBIM1 TMCO1 TMED8 TMEM129 TMEM140 TMEM167A TMEM219 TMEM229B TMEM238 TMEM268 TMEM62 TMEM63A TMEM97 TMSB10 TMSB4X TNFSF10 TNIK TNR TNRC18 TOLLIP TOM1L2 TOMM20 TOMM6 TOMM7 TOMM70 TPGS1 TPH1 TPRA1 TRAFD1 TRANK1 TRAPPC9 TRIB1 TRIB3 TRIM14 TRIM21 TRIM25 TRIM33 TRIM56 TRIM9 TRIQK TSC22D4 TSHZ1 TSHZ2 TSPAN3 TSPAN7 TTC3 TTR TTYH3 TUBA1A TUBA1B TUBA4A TUBB2A TUBB2B TUBB3 TUBB4B TUBG1 TUSC3 TXLNA TXNIP TXNL4A UBA52 UBA7 UBAC1 UBE2E1 UBE2I UBE2L6 UBE2QL1 UBE2V1 UBE4B UBL3 UBN1 UBR5 UCHL1 UCP2 UFC1 ULK1 UNC13A UNC13B UNC50 UNC93B1 UQCRB URGCP USF2 USP18 USP22 USP25 USP6NL USP9X VANGL2 VARS1 VAT1 VAV2 VCF2 VIL1 VIM VPS25 VPS37A VPS39 VPS54 VPS72 VRK3 VWA5B2 WDFY1 WDR13 WHAMM WHRN WIZ WNK1 WSB2 XAF1 XKR7 XRN1 XRRA1 YBX1 YEATS2 YJU2B YPEL2 YWHAE YWHAQ YWHAZ YY1 ZBTB2 ZBTB20 ZBTB39 ZBTB4 ZBTB42 ZBTB47 ZC3H4 ZC3HAV1 ZCCHC2 ZCCHC24 ZDHHC18 ZDHHC9 ZFAND3 ZFP36L2 ZFP41 ZFP91 ZKSCAN1 ZMAT3 ZMIZ2 ZMYM3 ZNF263 ZNF264 ZNF3 ZNF362 ZNF410 ZNF592 ZNF618 ZNF687 ZNF703 ZNF706 ZNF783 ZNFX1 ZRANB1 ZSCAN29 ZSWIM9

Column: mmc6.xlsx-Sheet1-Table_21_EC_cells_1_MDA5946T_-_24_h_control_vs_poly_I_C
Genes (158): ABHD16A ACD ACTG1 ACTR1A ACVR1B ADGRG4 AHCYL2 AKAP11 AKAP8 AMPD2 ARPP19 ATP5MC2 ATP5ME ATP6V1G1 BASP1 BCAR1 BCOR BEX2 BHLHE41 BRD4 C19orf53 CAMK1D CAMK2N1 CARHSP1 CBX6 CD68 CD81 CD99 CIC CIRBP CNGA3 CNPY3 COMMD7 COPA CSTB CUEDC1 CYB5R3 CYSTM1 DCAKD DNAJC11 DNAJC5 ECE1 EIF2B4 ELOF1 EPHX1 EPM2AIP1 ERICH3 ERO1A F10 FAM241B FKBP15 FLYWCH2 FMC1 FNIP2 GCH1 GPBAR1 GRSF1 GTF2A2 H1-10 H2AJ HEXA HEXB HMGCR HNRNPDL HS2ST1 HTATSF1 HUWE1 IDI1 IFRD1 INA INTS10 ISCU KRT18 LENG8 LRP10 LRP11 LY6H MAFB MAGED2 MAML3 MAP7 MAPK8IP2 MARCHF9 MCF2L MED25 MEF2A MFAP2 MLLT3 MMP24OS MSL1 MSN MT-CO1 NAXE NDUFC2 NEMF NHERF1 NOL7 NONO OTUB1 PCDHA4 PCGF2 PDZD8 PGF PHF10 PHF6 PLCB4 PLP2 POLR1D POM121 PPDPF PRDX6 PRKAR1A PTPA PUM1 PYGB QDPR RALA RELCH REPS1 RERE RNF208 RNF44 SCARB1 SCFD1 SERF2 SERPINF2 SH3BGRL3 SH3GLB2 SLC25A1 SLC27A4 SLC2A13 SLC3A2 SNX12 SOX12 SPCS1 SRCAP SRP9 SSBP4 STMN1 STX1A TATDN2 TCF25 TIMM17B TLK2 TMEM132A TRAF3IP2 TRNP1 UBA52 UBE2E2 UQCR10 VASP WDFY3 XBP1 ZBTB7B ZDHHC5 ZDHHC9 ZFAND1 ZNF274

Column: mmc6.xlsx-Sheet1-Table_22_EC_cells_1_MDA5946T_-_48_h_control_vs_poly_I_C
Genes (241): ABTB2 ACIN1 ACTG1 ADA2 AGRN AP1G2 ARGLU1 ARHGEF10L ARHGEF2 ARHGEF40 ARID3A ARIH1 ATG13 ATN1 ATP5MC2 B2M B3GAT1 BPNT2 BSG BTG2 CAMSAP3 CAPNS1 CBFA2T3 CBX4 CCNC CEP164 CFL1 CFL2 CHFR CIC CLIP2 COX16 COX4I1 CTSD DCAF8 DDB1 DNAJA2 DPP7 DTX3L DUSP1 DVL3 ECHS1 EEF2 EGR1 EIF1 EIF2AK2 EIF2S3 EIF3H EIF4E2 ELF3 EPS8L2 EPSTI1 ERO1A EVA1B FAM168B FAM193B FAM222A FAM50A FBXO44 FLCN FOS FOXP4 FTH1 FXYD6 GAA GCG GHITM GIPR GOLM2 GRIPAP1 GUSB H2BC21 HIGD1A HNRNPR HSP90AA1 HSPA1A HSPA1B HUWE1 IDH1 IFI35 IFI6 IFIH1 IFIT1 IGFBP2 INPPL1 INS INSM1 IRF9 ISCU ISG15 IWS1 JAZF1 JUN JUND KCTD12 KIF12 KIF1A KIFAP3 KIFC2 KLC2 KLF6 KRT18 LAMP1 LENG8 LGALS3BP LMX1B LRATD2 LRPAP1 MAGED1 MANSC1 MAP1B MAP6 MAP7D1 MAPK8IP3 MAPKAPK2 MARCKS MARCKSL1 MBTPS2 MCL1 MEST METTL17 MEX3D MLLT3 MMGT1 MNX1 MORC2 MPRIP MT-ATP6 MT-CO1 MT-CO2 MT-CO3 MT-ND3 MT-ND4 MT-ND4L MTCH1 MTCL3 MTSS1 MX1 MXD4 MYO18A NCSTN NDFIP1 NDUFA2 NDUFA5 NFATC2 NKX2-2 NOP53 NR2F1 NR4A3 NRSN2 OAS1 OAS3 OGFR ONECUT2 PARP12 PARP9 PAX4 PBX1 PBXIP1 PCSK1N PFN2 PHF5A PILRB PKN1 PNRC1 PPP1R37 PPP1R9B PPP6R1 PRKAR1A PSMC5 PSMD7 PTMS RAB39B RAP1GAP2 RBCK1 RBM6 REEP5 RNF213 RNH1 RRBP1 RSRP1 RTL8C RTN3 RTN4RL2 RTRAF SCARB1 SCGN SCRIB SDCBP SERTM2 SF3A2 SLC35B1 SNF8 SNRPN SPHK2 SPIRE2 SPPL2B SRC SRF SRP9 SSBP4 SST STAT1 STAT2 STX1A SYNGAP1 TASOR TBC1D16 TMEM183A TOMM70 TRIB1 TRIM14 TRIM25 TSPAN3 TSPAN7 TTLL3 TTYH3 TUBA1A TUBA1B TUSC3 UBA52 UBE2L6 UBE2R2 UBL3 UBR5 UBXN6 UFC1 UFM1 ULK1 USF2 VAMP2 VBP1 VPS16 VPS54 XKR6 YJU2B YPEL2 ZFHX3 ZFP36L2 ZMIZ2 ZNF160

Column: mmc6.xlsx-Sheet1-Table_23_EC_cells_1_MDA5946T_-_24_h_control_vs_CVB3
Genes (348): ABLIM1 ACAP3 ACAT1 ACTB ACTG1 ADA2 ADRA2A AGPAT5 AHDC1 ALDH9A1 AMPD2 ANKRD13D AP1G2 AP1S1 AP2B1 ARGLU1 ARMCX3 ARRDC3 ATOX1 ATP5F1B ATP5MC1 ATP6AP2 ATP6V0D1 ATP6V0E1 ATP6V1A ATP9A ATRAID BASP1 BAZ2B BCAP31 BCAR1 BCOR BEX2 BEX3 BEX5 BORCS7 BPNT2 BRD4 C12orf57 C18orf32 C19orf53 C1QL1 CACNA1H CALCOCO2 CALM2 CAPNS1 CASC3 CASZ1 CBFA2T2 CBLN1 CBR1 CBX6 CCDC69 CCNL2 CD24 CD59 CD99 CDC123 CEBPZOS CELF2 CFAP95 CIC CKB CMTM6 CNPY3 COMMD7 CORO1B COX6C CPE CTSA CYBA CYP51A1 DHRS7 DLG4 DMTN DNAJA1 DNAJC12 DPH3 DRAP1 ECE1 EEF2 EHMT1 EID1 EIF1 EIF4A1 EIF5 EMC7 ENSA EPCAM EPM2AIP1 EPS8L2 ESD F10 FADS2 FAM241B FAM32A FBXW4 FDFT1 FEV FH FKBP10 FOXO1 FOXP4 FUS FXYD6 FYRD1 G3BP2 GAD2 GALNT2 GMFB GNAQ GNAZ GNS GOLM2 GPC3 GRIA3 GSE1 H2AJ HEXA HINT1 HMGCR HMGCS1 HNRNPD HNRNPH2 HS2ST1 HSD17B10 HSPA1B HSPA5 HTATSF1 ICMT IDI1 IGFBP5 IL13RA1 INSM1 ISCU ITM2B JUN JUND KCMF1 KCNC3 KIAA0586 KIFC2 KLC1 KLHDC10 LAMP2 LAMTOR3 LAPTM4A LAPTM4B LASP1 LDB1 LENG8 LIPA LRIG3 LRP3 LSM4 LUC7L MAGED1 MAGED2 MAGEH1 MAML3 MAN1A1 MANSC1 MAP7D1 MAPK6 MAPK8IP2 MARCKS MBD3 MCF2L MCRIP1 MED22 MEP1A MLXIPL MMP24OS MPC2 MSMO1 MSN MTCH1 MTCL3 MXD4 MYBBP1A NARS1 NDFIP1 NDUFA1 NDUFA5 NDUFB9 NDUFS5 NKX2-2 NLRP2 NONO NOVA2 NPC2 NPDC1 NUS1 OCIAD1 ONECUT2 PAFAH1B3 PARM1 PARP6 PATZ1 PBDC1 PBX2 PCGF2 PCMT1 PCSK1N PDHB PEA15 PGRMC2 PHF2 PHF6 PILRB PLCB4 PLEKHA6 POLR1D POLR2B PPCS PPDPF PPP1CB PPP1R9B PPP3R1 PRDX1 PRDX4 PREP PRKAR1A PRPF39 PRPF8 PSIP1 PSMB1 PSMF1 PSMG1 PTMS PTPRD PTPRF PYURF QDPR QPCT RAB11A RAB1A RAB2A RAB3B RAB3C RABGGTB RABL6 RAC1 RAP1GAP RAP1GAP2 RBM10 RBM15B RBM3 RBM6 RCN1 RERE RHBDD2 RNF128 RNH1 ROMO1 RSRP1 RUNDC3A RYR1 SAFB SAP18 SAR1B SC5D SCARB2 SCD SCG2 SCG5 SCP2 SDC4 SEC16A SEC61A1 SEC62 SELENOF SELENOI SEM1 SERF2 SERINC1 SERPINF2 SERTM2 SEZ6L2 SF3B5 SH3BGRL SKI SLC25A1 SLC29A4 SLC2A13 SLC44A1 SMIM15 SNAP91 SOX12 SOX4 SPCS1 SPTBN4 SRCAP SRP9 SSR4 SST STMN1 STOML2 SULF2 TAGLN2 TATDN2 TBL1XR1 TCF25 TLCD3A TLK2 TM9SF3 TMED7 TMEM14A TMEM176A TMEM176B TMEM183A TOMM20 TPM1 TRAM1 TSPAN13 TSPAN3 TSPAN7 TUBB3 TUSC3 TXNDC11 UBA5 UBA52 UBB UBE2E2 UBE2G1 UFM1 UGDH UGT8 ULK1 UQCRC1 USF2 USP18 VAMP3 VAT1 VEGFA WDR83OS WSB1 XBP1 YIF1A YTHDF3 ZBTB20 ZDHHC15 ZFP36L2 ZFTA ZNF274 ZNF516 ZNF83 ZSCAN18
